Paper: PMC5529667
Source: Rummagene, which extracts columns of genes from supplementary tables. Genes are given as human symbols even where the study used another organism, and not in the table's order.

Column: hgv201732-s2.xlsx-table1-Unnamed_1; hgv201732-s2.xlsx-table2-Unnamed_1
Caption: Click here for additional data file
Genes (44): ADAR CNN2 TIMCC LSM12 SLC25A10 NASP TMEM263 DPP9 SEMA6B GP1BA SMOC2 ZNF28 NACA UBXN11 CNTN5 FBRSL1 KRTAP9-2 CCDC40 SERPINA1 MAP2K7 SKA3 MNX1 HBD TDRP NUP214 FADS6 GXYLT1 ZNF257 CTDSP2 ZNF880 ARTN HELLS CACNA1B MADCAM1 PLEKHH1 ANKRD24 MUC1 MLC1 PHF10 DYNAP SIGLEC14 FOXK2 MOSMO FBXO38

Column: hgv201732-s2.xlsx-table3-Supplementary_table3_ASD_family_validation
Caption: Click here for additional data file
Genes (9): DPP9 CTDSP2 PLEKHH1 UBXN11 NASP MAP2K7 CCDC40 HELLS HBD
